Gene lists read by software from the paper's tables and supplementary files (Rummagene). Names were converted to human gene symbols, whatever the organism studied; row order is not kept.

Genes (10): RPS13, RPS15, RPS16, RPS17, RPS18, RPS19, RPS20, RPS21, RPS23, RPS24
Column: gnag244_supplementary_data.pdf-18-

Genes (6): RPS16, RPS17, RPS18, RPS19, RPS20, RPS21
Column: gnag244_supplementary_data.pdf-22-

Paper: PMC13781282
